Paper: PMC10265039
Gene lists read by software from the paper's tables and supplementary files (Rummagene). Names were converted to human gene symbols, whatever the organism studied; row order is not kept.

Column: ADVS-10-2207080-s001.pdf-4-AGPAT4
Caption: cytometry analysis revealed that GFP+ EVs could be taken up by LM3 cells (Figure **S1A,B**)  Supporting Information  Click here for additional data file
Genes (41): NXPE3, WDR13, NDUFA10, RPAP2, FARP1, ZBTB3, NUP54, SPAG16, TXNDC12, TMEM63C, CCDC157, FAM227A, FANK1, PLXNC1, SLC34A3, PDZD8, CSK, KLHDC2, ZNF470, AAK1, SPPL2B, IPO9, POP4, IFT54, ZNF469, MACO1, LRRC20, RHOH, PRXL2A, ZNF490, ZDHHC3, SSH1, FAM162A, ITPR2, DGAT1, ARHGAP22, TIMM22, ZNF107, STXBP4, VPS13D, ODAD3

Column: ADVS-10-2207080-s001.pdf-5-miR-4793-3p
Caption: cytometry analysis revealed that GFP+ EVs could be taken up by LM3 cells (Figure **S1A,B**)  Supporting Information  Click here for additional data file
Genes (11): ZNF70, PTPRB, GAPDH, ALKBH5, LYRM2, NT5DC3, TMEM127, DCAF7, ABI2, DCTN5, RAB27A

Column: ADVS-10-2207080-s001.pdf-6-Unnamed_0
Caption: cytometry analysis revealed that GFP+ EVs could be taken up by LM3 cells (Figure **S1A,B**)  Supporting Information  Click here for additional data file
Genes (24): KLF2, KIF23, SLC25A34, PDK1, RGMA, VEGFA, NR4A1, MED21, FAT1, MYBL1, MRC2, TNPO2, SLC48A1, TOP2A, SULF2, VCAN, SIRT5, SMC4, ZMYND8, NSD1, LOXL4, LAMC1, NR4A3, PRC1

Column: ADVS-10-2207080-s001.pdf-7-Unnamed_0
Caption: cytometry analysis revealed that GFP+ EVs could be taken up by LM3 cells (Figure **S1A,B**)  Supporting Information  Click here for additional data file
Genes (24): EZH2, CX3CL1, CENPF, PLCE1, EGFR, DDX17, BUB1, ASPM, CDH2, FANCI, FN1, KIF11, CD81, ANLN, RND3, SNAI2, ITGA6, BUB1B, CDKN1C, DCN, ITGB4, CARF, ARHGEF9, SEMA3A
